Source: Rummagene, which extracts columns of genes from supplementary tables. Genes are given as human symbols even where the study used another organism, and not in the table's order.

Genes (8): ELP1, MT-ATP6, PMP22, SLC52A2, SLC52A3, SPTLC1, SPTLC2, TTR
Column: jnd-8-jnd200546-s002.csv--GeneAffected
Caption: study that fulfilled our inclusion criteria were captured in a standardised data extraction table (**Supplementary Table 2**)  Supplementary Table 2  Click here for additional data file

Paper: PMC8203235
